Source: Rummagene, which extracts columns of genes from supplementary tables. Genes are given as human symbols even where the study used another organism, and not in the table's order.

Genes (391): A1BG, ABCA3, ABCG1, ACE, ACKR2, ACOT4, ACP5, ACVRL1, ADAM11, ADAT3, ADCY4, ADCY6, ADGRL1, AEBP1, AIF1L, AIFM2, ALOX15B, ALPK3, AMHR2, ANGPTL6, ANKRD34A, ANKRD63, AOC1, APBB1, ARG2, ARHGEF25, ARK2C, ARL10, ARMCX2, ASAP3, ASIC1, ASPNAT, ATL1, ATP1A3, B3GNT7, B3GNT9, BATF2, BCAM, BCAR1, BCAS4, BEGAIN, BEX2, BMERB1, BRSK1, C10orf105, C19orf84, C3orf18, CA11, CACNB3, CAND2, CAPN11, CASKIN2, CASTOR1, CAVIN1, CBARP, CCDC136, CCDC181, CCDC85C, CCR7, CCR8, CD22, CD276, CD300LG, CD52, CD7, CD72, CD9, CDC42EP1, CDCP1, CDK15, CDK18, CDKN2A, CDO1, CDR2L, CERS4, CES3, CGN, CGREF1, CIB2, CKB, CLDN2, CLDN7, CLEC4G, COL27A1, COL8A2, COLQ, CPNE7, CPS1, CRABP1, CX3CR1, CYP1A2, CYP4F2, CYP4F22, DBN1, DDN, DEGS2, DENND6B, DHRS9, DIRAS1, DLG3, DLL1, DNAAF3, DNM1, DTX3, DUSP15, ECEL1, ECHDC3, EEF1A2, EFEMP2, EFNA1, EGFR, EGR1, EHD2, ELN, ENO2, EPHA5, EPOP, EREG, ESAM, ETNK2, ETV4, EVA1C, FAM131B, FARP1, FBLN1, FBLN2, FBXO16, FBXO44, FCER2, FCGR2B, FCMR, FGD1, FGF11, FHL2, FKBP10, FKBP1B, FN3K, FSCN1, FSD1, FXYD6, FZD7, GABBR1, GAMT, GATA1, GCNT3, GDPD1, GIPC3, GIPR, GJC1, GLIS2, GLS2, GMPR, GPR15, GRIK5, GSTA4, GXYLT2, HIP1R, HOGA1, HS6ST2, IGFBP4, IL2RA, IQSEC2, ISL2, ISYNA1, ITGAD, ITGAX, ITGB7, ITPR3, KCNH3, KCNJ12, KCNN2, KCTD17, KDELR3, KIAA1671, KIF21A, KIF5A, KIFC2, KIRREL1, KLC2, KLF8, KLLN, KRT8, LAMA5, LAMB2, LAYN, LCE3D, LDHD, LDLRAD2, LDOC1, LGALSL, LIF, LPAR5, LRFN1, LRRC61, LSR, LTBP3, LURAP1, LYNX1, MACROD1, MAMLD1, MAPK13, MATCAP2, MCF2L2, MDFI, MEI1, MEIS3, MELTF, METRN, MEX3A, MEX3D, MFAP2, MGAT3, MLLT11, MORN4, MPP2, MPV17L, MRC2, MTMR11, MUC16, MUC4, MYBPH, MYL4, MYO1A, MZB1, NDN, NEURL1, NFATC4, NHERF2, NHSL3, NKD1, NLGN2, NNAT, NOTCH3, NPHP3, NPTX1, NPW, NRARP, NRXN2, NTN1, NYNRIN, OLFML2A, OOSP1, OTUD7B, P3H3, P4HA2, PANX2, PAPLN, PCGF2, PCSK6, PDE4A, PDE9A, PEAK3, PECR, PEG10, PELI3, PERP, PFN2, PGGHG, PIGR, PLEKHA4, PLEKHA6, PLEKHB1, PLEKHH2, PLEKHH3, PLPP1, PLVAP, PMEL, PNMA2, PNMA3, PNPLA3, POU2AF1, PRF1, PROCR, PROX2, PRPF40B, PRR7, PSD, PTCH2, PTK7, PTMS, PTP4A3, PTPN14, PTPRF, PTPRU, PYCR1, QPRT, RAB11FIP4, RAB11FIP5, RAMP1, RASL10A, RASL10B, RCOR2, REEP2, RGL3, RGS16, RHOC, RIMS3, RINL, RNF157, RNF208, ROBO3, RSPO4, RTKN, RTN2, RTN4RL2, RUBCNL, S100A7, SACK1A, SACK1H, SALL2, SARM1, SCAMP5, SCD5, SELENOM, SELP, SEMA4G, SEMA6B, SEMA7A, SERPING1, SEZ6L2, SFRP5, SH2D3A, SHF, SHFL, SLC16A11, SLC22A17, SLC24A4, SLC25A23, SLC25A27, SLC2A10, SLC30A3, SLC44A2, SLC4A8, SLC9A5, SMPDL3B, SOCS1, SPACA6, SPAG4, SPINT1, SPINT2, SPOCK2, SPRED3, SPRR2D, SPRR2E, SPRR3, SRC, SRRM3, SSTR2, SSTR4, STARD10, STX1B, SUSD3, SV2A, SYDE1, SYN1, TAFA2, TAMALIN, TCEA3, TCN2, TEAD4, TIE1, TLCD4-RWDD3, TMEM140, TMEM25, TMEM38A, TMEM63C, TMIGD2, TNFSF12, TNFSF9, TNNT1, TP53I11, TRIM46, TRIM47, TRIP10, TSKU, TSPAN10, TSPAN7, TTYH1, TUBB4A, VANGL2, VSIG10L, WNK2, XKR5, YPEL4, ZFHX2, ZNF219, ZNF358, ZNF444, ZNF488, ZNF662, ZNF835
Column: hs9-3-e270-s001.xlsx-Supplemental_Table_2-MS-275_up
Caption: Supplemental Digital Content

Genes (25): ADI1, ALDH1A2, ANXA3, B3GLCT, CCDC121, CHAC2, DKK2, DNAJC2, FRMD3, IGSF6, KYNU, LACC1, LARP7, LTV1, LYAR, MUC19, NDUFS6, NOMO2, PBDC1, PDCD5, PHF7, S1PR3, SLC1A3, TPK1, USP16
Column: hs9-3-e270-s001.xlsx-Supplemental_Table_2-MS-275_down
Caption: Supplemental Digital Content

Genes (251): A1BG, AASS, ABCA3, ABCB1, ADAMTS6, ADAMTS7, ADGRL1, ALDH1A1, AMIGO2, AMOT, ANKEF1, ANKRD34A, ANKRD6, APBB1, ARG2, ARHGEF25, ARK2C, ARL10, ARMCX2, ASIC1, ATL1, ATP1A3, BACH2, BAMBI, BCAM, BCAN, BCAS4, BEX2, BEX5, BMERB1, CA11, CACNB3, CAND2, CASTOR1, CCDC136, CCDC24, CCDC85C, CCR3, CCR7, CCR8, CD22, CD52, CDR2L, CERS4, CGN, CGREF1, CIB2, CIMAP3, CKB, CLDN10, CLIP3, CNN3, COPZ2, CORO6, CPNE7, CRYGD, CTSF, CYP4F22, DDN, DHRS9, DLG3, DNAAF3, DNAJC12, DNM1, DPF1, DTX3, DUSP15, DZIP1, EFNA1, EHD3, ENPP5, ESAM, ETNK2, FAM171A1, FAM171A2, FAM184A, FAM229B, FBLN5, FBXO16, FCER1A, FCMR, FEV, FHL1, FNBP1L, FSD1, FST, FZD7, GFI1B, GIPC1, GIPR, GLYATL2, GMPR, GNG11, GPR173, GRAP2, GRIK5, GSTA4, GSTM3, GXYLT2, GYG2, GYPE, HIP1R, HOPX, HPGDS, HYKK, IFI6, IFIT2, IFT43, IRS1, ITM2A, JCHAIN, KCTD17, KLC2, KRT1, LAYN, LDB2, LDOC1, LEF1, LIF, LRCH2, LRFN3, LYPD6, MAGEE1, MAGI1, MAMLD1, MAOA, MAP1A, MAP3K10, MAPRE3, MAST1, MATCAP2, MDH1B, MEIOC, METRN, MFAP2, MISP3, MLF1, MLLT11, MMP16, MOCS1, MORC4, MPP2, MYL4, NALF2, NAP1L3, NBEA, NDN, NFATC4, NLGN2, NOG, NRXN2, NUDT10, NUDT11, NUP62CL, NYNRIN, OLIG2, OTUD7B, P3H3, PACSIN1, PAIP2B, PBX1, PCGF2, PCNX2, PECR, PEG10, PFN2, PLAAT4, PLS3, PPARGC1A, PPP1R14C, PRAF2, PRICKLE1, PROCR, PRR15, PRRG1, PSD, PTPRF, PTPRU, PXDN, RAB11FIP4, RAB11FIP5, RAB39B, RASD2, REEP2, RNF150, RTN2, SALL2, SCAMP5, SCD5, SCUBE1, SEMA3A, SEMA4G, SERPING1, SH3BGRL2, SIDT1, SLC16A2, SLC18B1, SLC22A17, SLC25A23, SLC25A27, SLC44A2, SLC4A11, SLC7A3, SLC8A3, SLITRK5, SMARCA1, SNPH, SNTA1, SPACA6, SPINK2, STK33, STXBP6, SV2A, SYCP2L, SYT5, SYTL2, TBC1D19, TCEA3, TCF15, TMCC2, TMEM200A, TMEM25, TMEM38A, TMEM63C, TMEM98, TMSB15B, TNNI3, TPD52L1, TRIM46, TRIP10, TSKU, TSPAN13, TSPAN33, TSPAN7, TTYH1, TUBB4A, UCHL1, UGT3A2, UNC13B, UQCRHL, VAMP5, VANGL2, VSIG10L, WSCD1, ZFHX2, ZNF287, ZNF462, ZNF488, ZNF560, ZNF853, ZSCAN23
Column: hs9-3-e270-s001.xlsx-Supplemental_Table_2-SAHA_up
Caption: Supplemental Digital Content

Genes (103): ACOX2, ACSS2, ADAMDEC1, ADI1, ADM2, AGMAT, ALOX12, ARHGEF10L, ARSD, ARSG, BPI, BST1, C1QA, C1QB, C1QC, C5AR1, CAVIN3, CCL22, CD14, CD163, CD300C, CD300E, CD68, CEACAM3, CIDEB, CIROZ, CLEC10A, COL17A1, COLEC12, CREB5, CRTAM, CTSO, CXCL5, CYP4F3, FAM222A, FCN1, FGR, FPR1, FPR2, GAS6, GHRL, GP1BA, GPBAR1, GPNMB, GTF2IRD2, HK3, HP, IGSF6, IL18BP, IRF7, KCNS1, KDM7A, KYNU, LILRA3, LILRA5, LILRA6, LILRB1, LILRB5, LPAR1, LRG1, MAF, MAFB, ME1, MEFV, MMP25, MS4A14, MYCL, NAIP, NCF2, NLRC4, NLRP12, NOD2, NUPR1, OLFML2B, OSGIN1, PGLYRP1, PHYHD1, PID1, PLA2G7, PLBD1, PLEC, PRSS36, PTGIR, RAD9B, RELB, RGL1, RGL4, RIN1, S1PR3, SERPINA1, SIGLEC7, SIGLEC9, SLC11A1, SLC2A9, SLC6A12, SLCO2B1, SULF2, SYN1, THBD, TMEM150B, VWF, ZNF185, ZNF532
Column: hs9-3-e270-s001.xlsx-Supplemental_Table_2-SAHA_down
Caption: Supplemental Digital Content

Paper: PMC6745919
